Paper: PMC11938659 (part 2 of 7)
Gene lists read by software from the paper's tables and supplementary files (Rummagene). Names were converted to human gene symbols, whatever the organism studied; row order is not kept.

Column: 12864_2025_11415_MOESM11_ESM.xlsx-MOLM13_comparisons-Increasing_in_MOLM13_rel_THP-1; 12864_2025_11415_MOESM11_ESM.xlsx-THP-1_comparisons-Decreasing_THP-1_rel_MOLM13
Genes (1118): H3C6, HSH2D, GDPD4, ENPP2, NEDD9, IL7R, SLX4IP, FKBP4, ARC, PLAC8L1, MYH3, ZBTB16, DNLZ, PPP1R11, IRGQ, MARCHF1, TMEM230, GGT5, PLAAT3, PIP4P2, ZNF844, RAMP1, TRIM16, ACAT2, BCL7A, GABARAPL1, HFE, HTR7, DEK, SLAMF8, LILRA1, TMEM221, NDUFAF2, BDNF, ELP5, EIF3E, NAV3, NEXN, STAR, STK35, GAB2, CCL3L1, LDLR, ICAM5, SHPK, KIRREL3, BTN3A1, CYTIP, ST18, NOL7, KAZN, CD320, TMEM67, HMGN4, ARL4C, ANKRD27, INPP5K, ITGAL, DHX16, IFI30, FBXL13, SLC13A3, RPS20, CCDC146, IL9R, POLR1H, CD3D, MAOA, SNX22, FCHO1, CCL4L2, MAFF, STAT5A, EXOSC5, WDR19, PSMF1, SIGLEC7, NDUFA9, EIF4E3, KDM7A, IL22RA2, NEIL2, EPHB4, PIK3R5, CORO2A, GAPDH, CDKN1B, FOSB, GABBR1, AMN, NIPSNAP3B, MRM3, TTYH2, BTN3A2, TNPO2, ST8SIA6, CHRNA7, IGF2BP3, SHQ1, THEM6, KIF16B, ADPRM, SLC6A6, GAD1, ZNF19, ZNF232, PPP1R3A, SNRPB, SEZ6L, CATSPERQ, ORM2, ADARB1, MACROD1, KCNE5, ADGRE1, DRAM1, EVI2A, PRR5L, PANK2, GPR65, SLA, PER3, MT1X, PHB2, TRMT6, SOCS2, HK2, LHFPL6, PTPN3, CRNKL1, C6orf62, TBXAS1, LYZ, TSR1, ZKSCAN4, APOBEC3H, TPMT, GOLGA8M, KCNA5, PPP1R18, CD300A, PAK1IP1, IPO5, ABLIM1, TREM1, NCR3, OR2AG2, C9orf72, TCP11L2, VWA2, CAMLG, FKBP1C, ATF1, TNF, ADD3, RNF227, FZD5, HOXA2, SMCO2, GIPR, LFNG, NDRG2, FKBP1A, SHANK1, IQCK, NUTM2E, BBC3, USP49, UPK3A, RBM44, GOLGA8Q, PCMTD1, NCOR2, KLHL9, FBXO25, RASSF2, TSKS, FUNDC1, CRACR2A, KRT86, CTH, PLEKHN1, PLCB4, ANKEF1, GLB1L2, PRICKLE2, EPS8L2, GFOD1, SLC27A1, PITPNC1, WDR38, ETV4, GNRH2, CLC, HIP1, CIITA, TSPOAP1, PAN3, LYN, TIAM1, TMEM255A, SCX, ELAC2, IL23R, ABCC5, STRAP, TREML2, EXOSC4, HSD17B8, DCP1B, ZNF185, ICAM4, SLC7A5, FAS, TMEM71, INHBA, SLITRK6, COPS3, FLT3, APOL4, KSR1, IFNLR1, FDFT1, ABHD4, TP53INP1, FUCA1, ADAM8, COX14, PRSS57, H2AC15, CTU1, NR3C2, MGAT3, HOXA6, EPB41L3, NCBP3, EPHA1, TIMM44, KCNMA1, PTGIS, SBF2, CABLES1, OSBPL3, PHETA2, TRIM13, ANKRD22, DDX21, WNT10B, NAMPT, RPL7, AKR7A3, TMX4, NOP56, DRICH1, PABPC1, ATP2A3, HS3ST3B1, TRIM26, PAK3, H2AC11, P2RX5, SLC9A7, P2RX7, ZNF343, RND1, FST, ADA, CDC42EP3, PIK3R6, VPS16, FAM234B, PRNP, UBOX5, RPL18A, MTAP, SAT1, LNX1, TMEM14B, CDC25B, EPOR, MSLN, EMILIN1, PLAUR, DNAAF11, FABP5, TUBB, CHST2, ANO9, HS3ST1, ZSCAN16, IL3RA, NMUR1, PFKM, PGBD1, SYCP3, FXYD5, SCART1, INPP5J, H1-1, ZSWIM4, HLA-DMB, RAB20, GPR84, EIF5A, AURKB, SLC2A3, SLC16A6, MBOAT1, COL5A1, TUBA1A, SLC37A2, YBX2, RPP40, RPL22L1, TRIM27, ABCF1, HDHD5, CDKN1A, TNFAIP3, CRYBG1, PDP2, ZC2HC1A, DENND11, DCUN1D3, MBNL2, CT45A5, SLC2A4, LUM, GNL1, CXCL8, STX10, ARTN, JUND, RHEBL1, APMAP, SCO1, AKR7L, PC, TEAD3, GCAT, COL1A1, FLVCR2, OLFML2A, BEND5, FAM110A, SIGLEC6, TPD52, GALNT3, ACSBG1, SPIB, PWP2, IQGAP2, STX1B, RBM47, MYC, TMEM156, H2BC12, KCNAB3, CLCF1, B3GNT8, BORCS5, OR6A2, SLC38A5, MOB3A, HSPBP1, SLC6A13, NPM3, NR4A1, LDLRAD3, CMSS1, RDH10, TRIM7, IER3, DTNBP1, BORCS6, DHX32, PRR7, ICAM1, HNRNPA1L3, CHAC1, RPL26, CD80, FOXA1, RANGRF, H2BC5, MCUR1, KLHL24, KLRC2, BMF, MMEL1, BCAT1, ZNF395, KCNK17, BCL2A1, CTC1, RBBP9, ADAMTS5, FCGR2B, NRM, GMDS, TNFRSF11B, ALKBH7, VIM, MT-CO3, ATF3, ELOVL3, CD83, ETV5, SLC7A2, LHPP, MEX3A, MCM8, EPHB3, MAP3K10, IL12A, SARDH, FANK1, KLF2, MCAM, NIPA1, QTRT1, KDM6B, PTPN22, LILRA5, CLNS1A, GOLGA7B, NR6A1, GPR68, BNIPL, SNRPB2, DDB2, FZD3, HIC1, HHIPL2, BMP10, KLHL31, NUDT5, NFE2, NDUFAF5, TPH1, ANKRD37, CHST4, LPAR6, HTR2B, H2AC16, TP53, GATA2, CST7, SLC44A2, AVPI1, CELA1, ACOT13, ERMN, CYRIA, GSG1, PACSIN3, TMEM205, MED31, NCAM1, PTPN6, CLUH, MRPS26, DPEP2, TNFRSF10B, LPXN, PLD6, C17orf100, SCIMP, INSIG1, CHRNA6, GPCPD1, MRPL33, PRG2, CD48, MIPEP, BAZ2B, TXNDC5, RAB34, MT1G, MPEG1, PNOC, TMEM65, HMX3, STC2, JAG1, RNF24, BTN2A1, EGFL8, NAA20, PINX1, PLEKHA1, MEX3B, NFATC1, GAL, PEX2, SYT11, NKG7, PRRT4, RPAIN, TMEM38A, IL5RA, ACSS1, TMEM70, GPS2, CCDC77, TBC1D4, SLC25A32, KCNA3, MKKS, CAGE1, TGDS, DYRK1B, IL32, KCNQ5, TLR8, LTA, SLC25A23, PLP2, SWSAP1, TBC1D26, DYSF, TNNI2, PDLIM1, SLC12A5, EIF4A1, TNFRSF1B, UBE2D1, ARHGAP5, NCF1, DPYSL3, ATP1A3, ANKLE1, POLR3F, TBC1D7, DUSP22, LYPLA1, RIPK1, PTPRE, CCDC124, GXYLT2, N4BP2L1, TMEM102, SLC29A2, IZUMO4, TLR7, CALCOCO1, CENPV, FOXO4, MPV17L2, FCMR, H3C11, ZDHHC2, TPSD1, PARP11, SLCO4C1, RBM19, GALM, SERPINB1, ASAH2, CRYZ, GPR34, WRAP53, KDM1B, GPR27, TNFSF13B, EXOC2, SPON2, C12orf60, TDRD9, GABRA4, PPP1R27, ANO8, SOHLH2, TMEM14C, TRIM5, DLL1, LHFPL5, GPR85, C13orf46, APBB2, AP5S1, CASTOR2, VEGFA, TMC8, METTL9, KBTBD8, SLC27A5, METRNL, TIMM13, BNIP3L, JAML, LTB, ZNF558, TMT1A, HLA-E, TSNARE1, IER2, EMD, NR1H2, FHIT, SREBF1, ACAP1, PEPD, LAMP5, NUDT8, SOCS3, DACH1, ATAT1, MOB3B, OLR1, STAP1, DCAF13, DDRGK1, MFNG, PLGLB2, TRIM39, SLC23A2, PTPN13, ECSIT, URAD, ADAMTS6, H3C10, MIS12, FLOT1, KCTD15, ZNF334, TASP1, WDR17, PLPPR2, CYP2C8, SCAND3, MRPL51, PRTN3, IGF1R, DIP2B, CHST7, DYNC1I1, CTNS, KDM6A, DPH1, PIM1, RAD51AP1, ZDBF2, DTD1, CISH, SACK1G, ALOX12, MAF1, OR2D2, MEIS1, ARL11, RAB37, TRIM38, GRAP2, UPB1, ITFG2, B9D1, RFLNB, FCRLB, TRPM4, DLX2, ATP6V1C2, CSRP3, PTGDR2, HMGCS1, GRB10, ALG1L2, FADS2, ZKSCAN8, YPEL1, PEX5, KCNRG, GLI1, SERPINE1, MYO1G, HVCN1, TNFRSF10D, PRR22, PROK2, DDN, DRG2, GRK5, ZNF483, GPR183, BPI, CHRAC1, SHLD1, ELOVL6, ERO1A, DIP2C, SYCP2L, TNFRSF10A, PDP1, ASAH2B, TNFSF13, UTF1, SPRED1, ALG5, HOXA4, DDX47, SLC26A8, SNTB1, PLEKHM3, PRP4K, SMPD3, FGFBP3, ICAM2, SMOX, PFAS, IGSF9B, PRR29, RHPN2, TMEM52B, SLC6A12, MPO, EDA2R, NDST1, PRMT1, PILRA, RESF1, CDRT4, TEX15, CD69, PTPRA, CCND2, SLC4A11, RETSAT, CACNA2D4, TRIM9, ITPA, LSS, WDR97, GJA1, CNR2, CHCHD7, MXRA8, EPHB2, FCGR2C, TENT5C, FBXW10, MRPL54, CSPP1, ACTA2, SPRY1, PTP4A3, MORN4, LZTS3, AHR, CT45A1, GARRE1, TNFRSF8, RNFT2, SDHAF3, HPD, RGS9BP, NRXN3, SAMSN1, ITPRIPL1, ASNS, SV2B, DLX1, MRPS31, PIGL, DOHH, ZFP37, NUP62CL, NSFL1C, RHEX, BMP2, ABT1, CD28, GZMH, SOCS1, SIGLEC9, IL16, VENTX, VARS2, POLR3G, LSP1, E2F5, KCNC3, BEND6, CLDND2, CUX2, SORT1, SLC45A3, VAMP5, MPZL1, CRLF3, IGSF10, PLS1, STON1, CLEC2D, CADM1, GOLGA8B, ZMAT3, SCN9A, ATP10A, OTUD6B, VGF, TMEM92, IGLL1, GCHFR, CFAP99, DHX33, DIXDC1, SLC12A7, TRIM72, SNX5, PLAG1, RIPOR2, SCG2, SAMD10, RPP21, ORM1, DYRK3, RPL13A, TAS2R5, HPDL, KCNH7, OSCAR, RAP2A, TRDMT1, NCALD, NDUFB9, PEG3, E2F3, NOG, SERF1B, ABHD12B, ZNF165, LRRC61, MRPS28, SPINK2, CLEC2B, TNR, PCNA, MYOM2, YPEL4, ATP8A2, TDP2, NFKBIB, HBEGF, SDCBP2, MALT1, ZNF714, TMEM204, CDKAL1, CYP2D7, SH3BP4, ZNF37A, JARID2, BLOC1S5, TBC1D10C, PER1, NOP2, SMG6, MYBBP1A, AIM2, SSR1, ICAM3, OXCT1, ARG2, C6orf136, CD101, GMNN, LONRF1, CASK, IL33R, UBXN10, ROPN1L, CFAP58, COX10, FEZ1, RPS6KA5, TMEM150A, CD180, TESC, TOX, NLRP14, PLXNA2, DEPP1, EFNA3, STAMBPL1, DYRK4, HDC, CCNA1, IDH3B, FBXO17, OSBPL11, MCUB, GNA15, ARHGEF3, ENPP3, GOT1, KRT81, ING4, FBL, RNASE6, CCDC25, CHRFAM7A, IGLL5, LY6E, COLQ, NUP153, ANKRD33B, MRI1, CDK8, CYP4F3, EBPL, ST8SIA5, TRIM22, SHISA2, LILRB1, FCER2, GCSAM, SYTL1, TAS2R3, PTAFR, MS4A4E, SMIM26, CLEC10A, CD74, AMDHD1, HIVEP1, ZNF552, GEMIN4, ZNF184, H3C12, LY9, OXTR, PMP22, RP1L1, NT5M, DTX4, GRWD1, FLNA, BEND3, SNRNP48, CALB2, CFH, SRPK3, UBE2G1, PLA2G2C, SLC27A2, FCRLA, ANKH, SCARA5, JSRP1, NDRG1, EFNA5, TVP23C, PSAT1, ADM5, HOXA3, FAAH, RPS28, PSMD5, EIF5AL1, FGL2, GPT2, MXD1, C1QBP, PAPSS1, MRPS18B, CDKL4, PIK3IP1, IL2RA, FAM50B, RNF125, ZNF286A, TEAD4, EMP1, NLRC3, TP53RK, TAF4B, FAM194C, AKAP3, FAM78B, OSM, SLC45A4, TIMM22, CD53, H4C11, IQSEC3, PPT2, EXTL2, TPSB2, MT1H, PRDM8, ZNF215, ST8SIA4, FMNL1, MFSD6L, MUC19, LRFN1, CCDC169, LMBR1L, TOP1MT, RNF207, SUCNR1, S1PR5, KRT18, ALOX5AP, CHIT1, RRM2B, SULF2, KCNH4, ZSCAN9, P2RX1, HOMER1, PSMG4, EEF1E1, HDX, CRLS1, FBXW10B, SWT1, RIOK1, C3AR1, DHCR7, LY96, PDCD2L, KCNE1, SIRT5, CSMD1, SH2D3A, RNASE3, NAGPA, MVK, MBOAT7, TRIB1, ZFP57, TAS2R4, TIGAR, ETV2, LYRM4, NTRK1, PHLDA3, MRPL13, PTGER2, CD300LB, HOXA5, ADGRE2, RASAL3, ANGPT1, IRGM, STAP2, THEM4, HOXA7, HS3ST4, HLA-DOB, ZFYVE28, COQ3, ICOSLG, TPSAB1, NKD2, ANO5, MATK, EPB41L4B, MRPL4, PRG3, SLC28A3, ATP2B2, SLFN13, H2AC14, F12, TFCP2L1, ADAM9, ADISSP, PPP1R16B, CLMB, XBP1, ERAP2, EPX, COG6, RAB3D, SMIM13, H2BC12L, PM20D2, NLRP1, FAM162A, GTF2E2, CCDC182, RANBP9, TRAM1, RARG, ESF1, CCDC88C, ADRB2, CBR1, SOX4, KYAT1, CDK15, GCSAML, CCR7, HLA-C, FERMT1, TCAF2, MYLIP, SPNS3, FGD4, DMC1, LY6K, FASTKD5, SCD, MZB1, CD86, OCSTAMP, GNG2, S1PR4, SNAI3, H2BC15, PEMT, EIF4EBP1, DACT3, HRH4, VWCE, NRG4

Column: 12864_2025_11415_MOESM11_ESM.xlsx-MOLM13_comparisons-Increasing_MOLM13_rel_NOMO-1; 12864_2025_11415_MOESM11_ESM.xlsx-NOMO-1_comparisons-Decreasing_in_NOMO-1_rel_MOLM13
Genes (886): NKD1, TPM2, BMP1, PUS1, RAB6B, ZNF205, BDNF, TCF4, CPEB2, RNF175, PRG3, CD6, DEPP1, TRHDE, RNFT2, LEPROTL1, DDN, JAG2, SLC7A2, LIX1L, ANKLE1, PINX1, GPR84, COLQ, P2RY11, TRMT61A, FAM81A, CSMD1, ZNF783, TREM2, ULBP3, SLC9C2, WSB2, IRAK1BP1, MYO7A, CXCR3, GDPD1, KRT17, SMCO2, MLLT11, PPM1E, CTU1, GRAMD2B, ZCCHC7, MGAM2, ITGA5, UNC5C, KCTD12, SPATA31C1, ANKRD13B, BNIP3, DIXDC1, ZC3HC1, DPH2, ASPHD1, ADGRE5, DDX21, GOLGA8Q, MLLT3, HLA-DOB, PRRG1, MB, SLC5A6, LILRB1, CPQ, CPT1A, ADGRE2, SPIN4, TRIM9, SLC2A4, AZU1, MAK, PRTN3, CFAP44, ZNF552, P2RY6, CNKSR2, IFT56, ZNF800, ZNF493, ATF3, ZC4H2, KDM5B, RRM2B, RPL22L1, RHOBTB1, PCDHGC5, ESF1, RRS1, SLC43A1, MS4A3, DCBLD2, FLT4, DEGS2, AUH, NME7, FAM216A, SATB1, CCND2, TCAF2, ZNF225, FUT7, NUDCD1, CFAP418, HPD, EPHB4, N4BP2L1, RBBP8, BCL7A, TNFAIP3, HHIPL2, DLX1, TMEM200A, PSAT1, SLC6A12, CABLES1, JPH2, PCDHGA11, KLRC2, ADAMTS6, TNFRSF8, CNOT4, WNK1, USP31, TRIM72, CSPP1, TIFAB, GAS1, TMEM67, ZNF85, BCAT1, TPSB2, CCNE2, NOMO3, MTAP, PLCL2, GOLGA8O, PMAIP1, QTRT1, EZH2, S1PR5, FOXA1, VIM, SIGLEC6, GCSH, FAM171B, ABCB4, PRR5L, VSIG10, ZNF587B, BARX1, JUND, ECE1, TCHH, ZNF277, CNTLN, MTHFD2, IQCE, TWNK, PRMT1, SLC9B2, C8orf88, SLC25A19, PPP1R14C, LAPTM4B, PROK2, INTU, UTP20, ROS1, SHQ1, ICAM5, ETV5, SPRY1, POP1, TRIB3, ZNF185, INHBE, MYC, SFXN3, PMP22, GAL, ADAMTS9, ADAMTS7, PHGDH, RPF2, BMAL2, GNRH2, FAM227A, CT45A5, MAP2, TAS2R5, LOXHD1, NECTIN4, LTB, EOGT, IGFLR1, FBXO15, IZUMO4, RNF125, GDF11, KPNA3, LHFPL5, RNF6, F2R, DNLZ, FBXO10, ARHGAP44, LMO4, EXOSC3, RHEBL1, NCR3, SLAMF1, CSPG4, ENPP3, SYPL1, ZNF829, RPP25, HAUS6, PTGIS, ADRB1, CA2, RHEX, LGALS9, HSH2D, DMWD, XPO5, INSIG1, DHFR2, METTL2B, IFFO1, TBXA2R, BPGM, IFI44, LY9, TEX15, C9orf153, IL15RA, EBPL, MIPEP, NR2C2AP, TREM1, PLCXD2, PDCD2, ZNF483, REP15, ANO5, PLAA, RHOV, ZNF556, IGF2BP3, GSTA4, TOX, DMPK, CFH, RNF38, GLUL, XRCC2, FBXO43, ITGAL, CDK15, CGREF1, CBLL1, DIP2C, PIH1D2, ADAT2, GSG1, PHKA1, NR3C2, MAPK15, ATP8B3, FBXL13, IL5RA, CDK20, RPL7L1, PAG1, ZBTB5, IRS1, CEBPA, POLR1G, ZNF775, CTXN1, GNAQ, RPS10, PC, MYBPH, PGM2L1, CAB39L, NAPEPLD, EPB41L2, SLC25A51, OR2D2, FBXW10, EPX, NCS1, IQGAP2, OR1F1, CISD1, HMX2, RPSA2, DBN1, DGKH, SOX12, DFFB, SHANK1, CD320, MGAT3, SNRPN, SORD, TAS2R4, AGPAT5, ZNF717, TIMM13, DEPDC7, RGS9BP, C9orf40, GATA2, PRDM13, COLGALT2, SEMA3G, IPO5, FNDC3A, WT1, NBPF6, MMP2, PTPN3, ING3, PPP1R27, IL9R, NKD2, VENTX, SLC7A5, C19orf44, RASA3, ISL2, PAXIP1, PLS1, CHST2, ARL6, SLC16A1, TMEM221, HS3ST3B1, UBA2, ZDHHC14, PTP4A3, GJA1, SPRED1, E2F5, KAZN, STON2, FAM229B, STAP2, FKBP5, BMP10, VIT, SLC38A1, GGT5, CNTN4, HGH1, C9orf85, OSCAR, GABRB2, PPP1R16B, TMEM161A, CATSPERQ, PRSS16, KCNS3, SLITRK5, PMPCB, ZNF675, IFT74, NEXN, NUP205, SPR, DSCC1, WDR46, SEMA3A, EPS8, CALB2, NDFIP2, PPAT, CD3D, TENT5C, NFIL3, SLC9A5, POLR3G, NFKBIB, BMF, ANKRD7, TIMM44, SLC38A5, SH3D19, RIDA, WDCP, MMP14, ILDR2, STK17B, SHISA2, SMYD2, PNPT1, ENPP2, DYNC2H1, KCNRG, RGS16, ACSL1, IGLL5, TEX30, TRIM16, PDZD7, PROS1, DUSP14, GZMH, RTL5, CYB5D1, CHST10, CCDC169, SYNPO2, ALOX5AP, SACS, AJUBA, PRELID3A, RUMY3, MORN2, IL3RA, ZNG1E, UBE3D, AQP3, SLC25A32, SIDT1, CT45A1, IGLL1, CCNA1, STARD9, ATXN7L1, HNRNPA1L3, NMUR1, EDA2R, PRAG1, FBXL3, CNKSR3, NBN, RAB30, TNPO2, CASKIN2, FOCAD, CRACR2A, USP45, OSM, EEF1A1, TLE1, GAS6, ADGRL3, PAK5, LPAR5, IPO4, THBD, LHFPL2, CCDC73, NTRK1, HACD4, UTP23, NAMPT, ASAH2, FZD3, CLNS1A, CHRNA5, PLAU, AGRN, APBA1, SLC26A4, SLC27A2, RNF144A, DOHH, LAMP5, SASH1, POLR2J2, ZSCAN31, PDCD2L, FBXW10B, RASA4B, NDUFA5, CBX8, HS3ST4, PKN3, TBX3, RRM2, SLC39A14, LTA, BATF3, WDR38, ARHGAP5, SAV1, HDC, MAP1A, ARL11, IKZF2, EXOSC5, SHOX2, EGFL8, CTTN, PEA15, INPP5J, DNAJC2, HILPDA, HMGN5, RDH10, GOLGA6L9, SCLY, FXN, NCOR2, STXBP4, KCP, NBPF20, FABP5, STXBP5L, H1-1, HES6, PLIN2, EBF3, RCC1, LRRC63, COG5, MAN1A1, ABCF2, RPS6, TUBB6, KCNQ3, ACSS3, CDHR3, DZIP1, DOCK8, IFIT2, UBXN10, SLC4A11, FST, SNURF, LUM, AKR7L, MLXIPL, ADAM32, REV3L, CDKL4, CFAP36, STAR, TNFRSF11B, FSBP, ASAH2B, DIS3, FIBCD1, BMP2, LILRB4, LGR4, RNF207, CKS2, ATP9A, ARHGEF12, TASP1, HS3ST1, ASS1, PM20D2, TGFB2, SLC12A3, MYO10, FBL, ZNF714, TPD52, MINAR1, FEZ1, EFNA5, RAD54B, SLITRK4, PTGDR2, SYCP2L, RAP2A, GPR63, PCNA, CHRNA6, CDKN1A, KANK1, MGMT, DACT3, DTNA, NAV3, PYGB, ELOVL6, FLT3, KIRREL3, PAK3, ZFAND1, SMARCA2, TRIP6, OR2AG2, MDN1, POLR1E, PVR, PGAP4, ABHD12B, CCNB1IP1, KLHL21, BOP1, PER3, TAF4B, AHRR, POFUT3, NUDT3, RNF8, JAML, SLC27A1, ACSM3, HIC1, RBM28, ISCA1, TPSAB1, CHAC2, TFB2M, MEGF10, GRWD1, ZNF215, NANOS1, CHAC1, DPYSL2, SPIB, RIOK1, SLAMF8, ADAM22, TPSD1, TRMT11, ORC5, TMEM209, ARHGAP18, TP53, CTH, VPS13A, ZC3HAV1L, ANKRD27, SRPK3, ZNF114, ZNF398, MS4A2, UNC13B, TMEM204, TMEM64, CBS, PRKCE, TEAD4, TUBE1, APOC2, NCALD, HSD11B1, RINT1, PUM3, GPR85, SYNC, ST8SIA5, DOCK4, SNAPC1, FASTKD5, NBPF3, ZNF214, SLC6A13, TOMM5, TEF, TREML1, PCDHGC3, WASF1, LIN7A, NOM1, GFUS, DST, POLR1C, RESF1, PEG3, SAMTOR, OSTM1, ELOC, PLA2G4C, ZNF491, PCDHGC4, IL32, PRICKLE1, QRFP, BEND6, CCDC138, SPAG6, HOMER1, GDPD4, KIFC3, CDC37L1, ALDH1L2, HECW1, MESP1, PLD6, ARL4C, FKBP1B, CPS1, LRRIQ4, CISH, ATP6V1C2, PIK3AP1, TAS2R3, HMX3, IRF8, KLF12, RASA4, CCDC77, KLHL9, RAB23, B3GAT2, CYP2C8, PTK2, MARCKSL1, AKAP5, ALOX12, STON1, TNF, TMEM255A, KCNK6, MCF2, OTUD6B, BAG2, NOP56, ZNF571, CBARP, ABHD17B, F3, CES4A, UBE3C, AGAP3, ANKRD18A, LRWD1, GPT2, SAMD10, AGAP9, EEF2, SLC1A5, ITGB5, PLCB4, RPL13A, KYAT1, SLC35B4, WDR17, ARTN, RUNDC3B, MTUS1, PIBF1, PLA2G2C, FSCN1, PPP1R3A, TPK1, OCSTAMP, RAPSN, IL33R, PRG2, TMT1B, POLR2J3, CLEC10A, ANKRD34A, STX2, MAK16, LDHAL6A, ASIC1, APOC1, ANKRD18B, IL7R, NTSR1, FAM3C, LIAT1, WDR97, PER1, PLEKHO1, COL27A1, PDP1, KCNH4, NPAS1, EFCAB8, IL12RB2, NETO2, TRNP1, RXFP1, AGAP1, CCDC25, ABCB10, HRH4, GCSAML, DLX2, MEX3A, IKBIP, DYRK3, RAB3A, UHRF2, DNAI3, TP53I3, POLR2K, CLN5, CARNMT1, TANGO6, SGIP1, GPR68, CAAP1, SRPK1, CCL20, MTHFD1L, ZNF804A, RTL3, WDR35, FAM124A, ZYG11A, PTDSS2, PUS7, TRIM13, TMEM70, ADM2, SLC2A3, MRI1, WDR19, DKK2, LRRC34, TEAD3, ADAMTS14, HACL1, RHOH, ABRAXAS1, ATP8A2, FLVCR2, FBXO16, MZT1, GPR3, RCL1, ETV4, C9orf72, RANBP9, TRIB1, SLC10A5, HPDL, CPNE5, MOB3B, IMPA1, ZIK1, KBTBD6, PRR22, IMMP2L, SLC4A2, EXT1, EID2B, TIGAR, THAP1, COXFA4L2, IFIT3, IL2RA, XBP1, ZFP37, POU4F1, SOX4, SEMA6C, KLF9, MTSS2, PRKAG2, HECW2, AR, STC2, TBC1D4, IER3, KLRG2, RECQL4, IGSF9B, AKR7A3, ZNF528, QNG1, OR6A2, NRXN3, ABCD2, MDGA2, ZBTB33, SIT1, COQ3, PPAN, ZNF286A, SLC44A2, PCED1B, NLRP14, HSD11B2, APOL4, CCDC144A, IFIT1, RRP9, CUL1, VWCE

Column: 12864_2025_11415_MOESM11_ESM.xlsx-MOLM13_comparisons-Increasing_in_MOLM13_rel_MV4_11; 12864_2025_11415_MOESM11_ESM.xlsx-MV4_11_comparisons-Decreasing_in_MV4_11_rel_MOLM13
Genes (738): NCALD, TRAF3IP2, STXBP5L, PDE1C, TVP23C, LHFPL5, NLRC3, DRICH1, MYBPHL, S100P, RRAGD, C5AR2, CD84, ZNF215, NEK3, FCMR, PIK3IP1, PNPLA1, OCIAD2, SCGB3A1, GLI1, MLLT3, ITGAM, SDS, ZNF22, NBPF3, SLC26A8, SLC17A5, TNFAIP8, STX11, PRSS57, HLA-DMB, PPP1R3G, CST7, ARL11, BEND3, GOLGA8M, RGCC, CD93, AKR7L, NFATC2, CTH, LST1, KLRG2, EFNA5, ALOX5, FBXW10, CHRNA6, CLC, GUCY2F, H1-1, RPP25, TNFRSF11B, EPB41L4B, MAPK13, HLA-C, SLC16A7, HVCN1, TMEM200A, TNFRSF9, TPD52, PTGER2, ZNF600, LIN7A, SASH1, ADAM28, MSC, HOXA6, KLHL31, HOXA7, MEST, VEGFA, COL8A2, CHST12, KRT17, FKBP5, CDKL4, NT5DC1, TPBG, METTL9, UNC80, BEND5, MARCHF1, ORM1, ENPP2, SPTBN1, SAMSN1, PPP1R14C, KIRREL3, KBTBD11, DIXDC1, DAPP1, TMEM156, HOXA3, OR6A2, BTN3A2, HOXA5, ST14, MCF2, WSB2, HS3ST1, GBP3, RPL7, BMP4, APOC1, GPR85, SYTL3, ZNF556, GALNT3, TRIM16, TMEM71, P2RX7, MCOLN2, LY9, SPAG6, ACSS1, ORM2, CCND2, MGAM, DHCR7, ZNF395, IFIT2, EEF1E1, SF3B5, PTX3, CLEC2B, PEX2, JAG2, HLA-G, ALDH16A1, HSH2D, UPK3A, GCHFR, QTGAL, MIPEP, PHF11, GABRB2, NLRP14, FZD3, ADGRD1, HSD11B2, ARMCX5-GPRASP2, CT45A1, ARMH1, TRPA1, TSNARE1, CNKSR2, PMP22, EFCAB12, PSTPIP2, HRH4, LIPG, STXBP5, SCX, LTB, GOLGA8B, GLT1D1, ADAP2, SLC9A7, DDN, ANXA2R, LUM, EPS8L2, TJP3, TESK2, PRG2, TNFSF13B, MCAM, PARP15, SHISAL2A, ICAM3, SMAD1, EHD2, NDRG2, SLC2A14, PLS1, IGFBP7, NIPA1, MSRB3, FBXO17, ADRB1, LAPTM4B, IL33R, ARC, DDO, BMP10, KCNRG, SH3BP4, KIF16B, MTUS1, SLITRK6, SLC25A30, TLR8, VSIG10, CCL28, DNASE2, BCAT1, GOLGA8S, FEZ1, MATK, SMPDL3A, ASAH2B, TLN2, NTRK1, MAST1, EPS8, SPIB, NFE2, SYNJ2BP, ACTR3C, DIP2C, DYSF, TOX, EPHB2, WDR97, ARG2, NCAM2, SLC25A4, RUNDC3B, CPNE5, CPVL, TMEM52B, DBNDD2, TMT1B, RBMS2, PAPSS1, ATP8A2, NEXN, GZMH, SBF2, TLR7, CDK15, PPP1R3B, NCOA7, TMEM221, PRRG4, TMEM65, SPINK2, NPIPB15, LRRC69, MPC1, GPRASP1, SRGN, NRXN3, SPATA31C1, LATS2, IL9R, TRIM72, KDM1B, PRR22, GAPT, SLC29A2, GOLGA8J, RAMP1, ADGRG3, TRIM7, SLC22A16, DACH1, SGK3, PPT2, PAIP2B, FYN, CD109, MMEL1, VWA2, SCG2, TM6SF1, NOG, BCL11A, KCNA5, IL12RB2, HOXA4, ABTB2, CD86, FDFT1, DNLZ, PTPN22, N4BP2L1, PLA2G2C, ZNF804A, MB, STON1, RASGEF1B, PRRT4, ZNF844, RNF144B, CFAP58, SPRY1, AOC1, PTCH1, TPMT, STK17A, ELOVL6, PLAAT3, SLC2A8, OSBPL3, AZU1, ZYG11A, JPH2, CSF2RA, S1PR5, BMAL2, SAT1, SGIP1, NBPF6, SLFN13, SCN9A, FOXA1, ALCAM, SNX10, INPP5J, SLC6A12, DNAJC1, CCDC73, RAB11FIP4, ROR2, GOLGA8K, CD300A, UBXN10, C3, VWA8, BAG2, KCNE1, STAP2, C1orf54, SMCO2, SHOX2, POLR3G, FBXW10B, FRRS1, ECHDC2, OCSTAMP, GCSAML, QPCT, AGAP1, JPH1, CNR2, EGLN1, BSPRY, FNDC3A, BPI, MFAP4, BAIAP2L1, NPR2, ASRGL1, STAT5A, SPNS3, KHDC1, KIF13A, TPSAB1, TSPOAP1, MAN1C1, GRK1, DYNC1I1, CHI3L1, ZNF165, PCED1B, AKR1E2, STC2, PODXL2, CHRNA7, MEIOC, DOCK4, LPO, ARAP2, PM20D2, H3C6, GAS6, IGLL5, HES1, COMMD3, BCL7A, CEBPE, TNFRSF10A, GDPD1, MESP1, TBL1X, TRIM13, FBXL13, LHFPL2, ARHGAP42, HDC, PNOC, GTF2F2, CD69, CLCF1, FZD5, OR2D2, MSR1, KCNS3, GFOD1, EVI2A, SORCS2, GOLGA8A, PTGES3L, LY96, BLNK, CEP162, SLC7A2, DMGDH, FSCN1, B3GNT5, FGD4, TEX15, ATP23, ESD, CDR2L, HSPB7, SKIDA1, COG6, FAM124A, ANO9, SORT1, CT45A5, MTRF1, CDRT4, SLC11A1, ZNF114, TRIM59, EMILIN1, CD3D, NFIA, GOLGA8O, CKAP2, TRIB1, ATP6V0A1, VWA7, ACSS3, MTSS1, TRPM8, ZNF558, TNF, SLC35A1, IL32, COL4A1, WIPF1, PLCB4, HP, FLVCR2, DEPTOR, FHIT, CA2, WBP4, ATP6V1C2, GSG1, PRTN3, ZDHHC2, FAAH, TNNI3, CYP2R1, RDH10, MPO, THEM6, IRGM, SCAND3, TMEM92, NRG4, AKR7A3, CCL3L1, SYNPO2, SYTL1, UPB1, VPS36, TMEM217, DEF6, ABHD4, TLR6, ENPP3, TMEM45A, CADM1, MS4A4E, ZC4H2, GPR141, ARMCX5, BMI1, LRG1, MTMR7, SLAMF1, NOTUM, AQP3, GRAMD1B, ARTN, MGAT3, GCNT2, ATF3, FAM163A, CD9, GOLGA8N, PPM1M, HMGN5, QRFP, OR2AG2, PAK3, SOCS2, DTNB, CSRP3, NCOR2, CORO2A, ADAM22, HDAC9, TRIB3, IFNLR1, EIF4E3, RASA4, CUX2, MGAM2, KCNC3, TRAM1, TPT1, FBXO16, DEPDC7, NTSR1, HRC, CD244, CNTN4, CHST7, CD48, GABRA4, GCLC, SLC38A5, F11R, KCNH4, SLC45A3, RNF125, RASGRP3, SLC49A3, ANOS1, TUBA1A, PHACTR1, EBPL, ALOX12, MZB1, SERPINB2, AK4, UBASH3B, FRMD4B, ADAMTS6, RANBP9, LYZ, C3AR1, HDHD3, ZNF491, MITF, ZNF214, SEMA3A, IER3, MCTP2, TPM2, ELANE, NUDT12, MANSC1, ASS1, DYNLT5, TENT5C, XK, CYP1B1, ITPRIPL1, FST, PRDM13, ZNF69, ADAM9, PRG3, DEPP1, SLC6A13, SYCP3, SHISA2, RUBCNL, RAB11FIP1, PPP1R3C, IQSEC3, PDLIM1, CCL20, AMN, OLR1, ACOT1, ACAP1, ZFP57, EPX, LMO4, TNN, CYP27A1, TSC22D1, SCARA5, DLX2, TPSD1, GOLGA8R, CXCR3, GPR27, CHST4, TREML2, ANKRD7, RXFP1, INHBE, MSLN, CLEC5A, PPM1L, MACROD2, CDKN2C, CCL4L2, IL5RA, GAL, LDHAL6A, EGFL8, RNF135, TES, SPAG1, DDAH1, NIBAN1, CABLES1, SLC38A1, UTS2, CDKN1A, GXYLT2, FGD2, RNF24, GAREM1, MEF2C, SRPK3, IFTAP, CD6, ASAH2, TDRD9, SYCP2L, NAA16, LY6K, SERPINB10, RNFT2, IRAK1BP1, SLC27A2, LPAR6, WT1, JMJD1C, HHLA2, ALG5, DHRS3, METRNL, HESX1, CEL, CDADC1, COLQ, FRY, ZNF630, SPATA13, NIPSNAP3B, CYP2C8, MRPS31, OR1F1, SEL1L3, LACTB2, TRPM4, EMP1, PPP1R27, ALOX5AP, PTPRO, SUCNR1, KCNQ5, SLCO4C1, IL3RA, MTMR1, TGFB2, TRIM46, LOXHD1, NID1, MT1H, PRAM1, NCR3, LANCL3, B3GNT8, PIP4P2, ZNF521, SLC25A23, BEND6, TPSB2, ERBB4, E2F5, CD300LB, FER1L6, ICAM2, DNAAF11, PTPN3, PLCL2, CHRFAM7A, CNKSR3, GOLGA8H, MYO18A, TRMT11, CATSPERQ, ABRACL, STAP1, ST3GAL6, AP1S3, RAPSN, SERINC5, B3GALNT1, TRIM2, TBC1D10C, GATA2, ITPR3, RAB3IP, TUBE1, APP, ZNF493, HLA-DOB, PRR5L, HAS3, TNFRSF8, NOX5, RAG1, GPR183, LRRC61, FBXO15, LRRK2, PINLYP, GOT1, CD52, MTARC1, ABCC6, KCNMA1, PROK2, CD80, BMP8B, COL1A1, PTGDR2, ADGRE1, LSP1, CCNA1, KSR1, TBXAS1, FILIP1L, S1PR4, APBB2, CRYBG1, FXYD5, BIK, ILDR2, GBE1, NPAS1, EPHA1

Column: 12864_2025_11415_MOESM11_ESM.xlsx-MOLM13_comparisons-OVERLAP_Increasing_in_MOLM13_in_all_comparisons
Genes (146): NCALD, IER3, PRR22, IL3RA, TOX, TRIM72, CATSPERQ, FBXW10B, IL33R, OR2AG2, TRIM16, GATA2, POLR3G, DNLZ, CD3D, DIP2C, SLC6A13, SLC7A2, TENT5C, OR6A2, SYCP2L, ASAH2, PPP1R27, CT45A1, TEX15, PROK2, RDH10, ATF3, GPR85, TPSAB1, NCR3, FBXL13, CDKL4, EBPL, CTH, PTGDR2, GAL, WDR97, CYP2C8, TNF, SPIB, FZD3, CABLES1, LTB, IL5RA, SLC27A2, ARL11, FLVCR2, SPRY1, CT45A5, E2F5, SMCO2, PLS1, NEXN, N4BP2L1, BCAT1, UBXN10, MGAT3, BMP10, IL9R, KCNH4, HRH4, HSH2D, CDKN1A, TPD52, DLX2, S1PR5, PMP22, ARTN, PLA2G2C, DDN, TMEM221, NCOR2, ELOVL6, BEND6, EFNA5, ALOX5AP, KIRREL3, GZMH, TRIM13, ATP6V1C2, OR2D2, IGLL5, HLA-DOB, FOXA1, PAK3, FBXW10, HS3ST1, CDK15, SLC38A5, SHISA2, ENPP2, PTPN3, KCNRG, OCSTAMP, DEPP1, NLRP14, SLC6A12, TNFRSF11B, GSG1, FST, NTRK1, ASAH2B, PM20D2, COLQ, LUM, BCL7A, PRG3, RNF125, IL32, TNFRSF8, MIPEP, STON1, PRR5L, ADAMTS6, TPSD1, LHFPL5, GCSAML, CHRNA6, STC2, EGFL8, AKR7L, AKR7A3, INPP5J, PRTN3, DIXDC1, H1-1, CCND2, SRPK3, HDC, STAP2, FEZ1, PLCB4, ZNF215, TPSB2, RNFT2, ATP8A2, NRXN3, ENPP3, LY9, TRIB1, EPX, CCNA1, RANBP9, PRG2, ALOX12
